Paper: PMC11515613
Gene lists read by software from the paper's tables and supplementary files (Rummagene). Names were converted to human gene symbols, whatever the organism studied; row order is not kept.

Column: 40168_2024_1927_MOESM2_ESM.xlsx-Gr1_vs_HHC_baseline-Gene_names
Genes (35): A2M, APCS, APOD, AZU1, CDHR2, CLPS, CPA1, CTSG, CYCS, DEFA3, DEFA5, ELANE, HSPA9, IGLL5, LTF, MPO, MYO1D, NT5E, ORM1, PGLYRP1, PLA2G1B, PLSCR1, PRTN3, REG1A, RETN, S100A8, S100A9, SERPINA5, SERPINB1, SERPINC1, SERPING1, SOD1, TFF2, TREH, TTR

Column: 40168_2024_1927_MOESM2_ESM.xlsx-Gr1_vs_HHC_week_8-Gene_names
Genes (69): A2M, ALB, AMY2B, ANXA1, ANXA11, ANXA2, ANXA3, ANXA4, ANXA5, APCS, APOB, APOD, AZU1, CA4, CDA, CEACAM1, CEACAM5, CEACAM7, CELA2A, CELA3B, CLCA1, CLPS, CLRN3, CP, CPA1, CPB1, CTRC, CTSG, DEFA3, DEFA5, DMBT1, ELANE, EPX, EZR, GDPD3, HBA1, IGLL5, JCHAIN, KRT77, LCN2, LYZ, MPO, MUC5AC, MUC5B, NCSTN, PGLYRP1, PIGR, PLA2G1B, PLA2G2A, PLBD1, PLSCR1, PRG3, PRSS1, PRSS2, PRTN3, REG1A, RETN, RNASE2, RNASE3, S100A12, S100A7, S100A8, S100A9, SDCBP2, SERPINA1, SERPINC1, STOM, TFF2, TTR

Column: 40168_2024_1927_MOESM2_ESM.xlsx-Gr1_vs_HHC_week_36-Gene_names
Genes (70): ALB, ALDOA, ALPI, AMY2B, ANXA1, ANXA11, ANXA3, ANXA4, ANXA5, APCS, APOD, ATP5F1B, AZU1, CA4, CDA, CEACAM1, CEACAM5, CEACAM6, CEACAM7, CELA2A, CELA3A, CELA3B, CKMT1A, CLCA1, CLDN3, CLDN7, CLPS, CPA1, CPA2, CPB1, CPNE3, CPO, CTRB2, CTRC, CYCS, DEFA3, DEFA5, DMBT1, DSG1, ELANE, GAPDH, GDPD3, GP2, HBB, IGLL5, ITLN1, KRT14, KRT16, KRT5, KRT77, LTF, MPO, MUC1, NAALADL1, PGLYRP1, PKM, PLA2G1B, PLA2G2A, PLBD1, PLSCR1, PRSS2, PRTN3, REG1A, RETN, RNASE2, S100A8, S100A9, SERPINC1, SMPDL3B, TFF2

Column: 40168_2024_1927_MOESM2_ESM.xlsx-Gr2_vs_HHC_baseline-Gene_names
Genes (25): ALDOA, ALPI, APOD, BST1, CELA2A, CELA3B, CLCA1, CLPS, CTSG, DEFA5, GP2, HLA-DRA, MPO, PRSS2, PRTN3, RETN, RNASE2, S100A8, S100A9, SERPINA3, SERPINA5, SERPINC1, SOD1, TTR, VDAC1

Column: 40168_2024_1927_MOESM2_ESM.xlsx-Gr2_vs_HHC_week_8-Gene_names
Genes (94): A2M, ALDOA, ALPI, AMY2B, ANPEP, ANXA1, ANXA11, ANXA3, ANXA4, ANXA5, APCS, APOB, APOD, ATP1A1, AZU1, BST1, CA4, CDA, CEACAM1, CEACAM5, CEACAM6, CEACAM7, CELA2A, CELA3A, CELA3B, CLCA1, CLDN3, CLPS, CLRN3, CP, CPA2, CPB1, CREG1, CTRC, CTSG, DCD, DEFA5, DMBT1, DPP4, ELANE, ENO1, ENO3, EPX, FCGBP, FTL, GAPDH, GP2, HBB, ITLN1, LCN2, LGALS4, LTF, MME, MPO, MUC13, MUC5AC, MYH4, MYH8, MYL1, MYO1D, PFN1, PGLYRP1, PIGR, PLA2G1B, PLA2G2A, PLBD1, PLPP1, PLSCR1, PNLIP, PRG2, PRG3, PRSS2, PRTN3, RETN, RNASE2, RNASE3, S100A12, S100A8, S100A9, SERPINA1, SERPINA3, SERPINB1, SERPINB6, SERPINC1, SERPING1, SLC44A4, SMPDL3B, SRI, STOM, SYNE1, TFF2, TREH, TTR, ZG16

Column: 40168_2024_1927_MOESM2_ESM.xlsx-Gr2_vs_HHC_week_36-Gene_names
Genes (64): ACE, ALPI, AMY2A, ANXA1, ANXA11, ANXA4, APCS, APOD, ATP5F1B, AZGP1, AZU1, BST1, CA4, CEACAM1, CEACAM5, CEACAM6, CELA2A, CELA3B, CLCA1, CLDN3, CLDN7, CLRN3, CPA1, CPB1, CPNE3, CTSG, CYCS, DMBT1, DSG1, ELANE, EPX, GDPD3, GP2, HBB, HLA-DRA, HSPA8, ITLN2, KRT5, LCN2, LGALS4, LTF, MPO, OLFM4, ORM1, PFN1, PGLYRP1, PLBD1, PLSCR1, PRSS2, PRTN3, RETN, RNASE2, RNASE3, S100A12, S100A8, S100A9, SERPINA3, SERPINA5, SERPINB1, SERPINB3, SERPINC1, SMPDL3B, STOM, TFF2

Column: 40168_2024_1927_MOESM2_ESM.xlsx-Gr3_vs_HHC_baseline-Gene_names
Genes (36): A2M, ACE, ALDOA, ALPI, ANXA11, APCS, APOD, BST1, CD9, CPNE3, CTSG, DEFA5, ELANE, FTL, HLA-DRA, KRT33A, LTF, MPO, ORM1, PGLYRP1, PNLIP, PNLIPRP2, PRTN3, RETN, RNASE2, S100A8, S100A9, SERPINA3, SERPINB1, SERPINC1, SERPING1, SOD1, TREH, TTR, VNN1, XPNPEP2

Column: 40168_2024_1927_MOESM2_ESM.xlsx-Gr3_vs_HHC_week_8-Gene_names
Genes (57): A2M, AMY2B, ANXA1, ANXA11, ANXA3, ANXA4, ANXA5, APCS, APOB, APOD, AZU1, CA1, CA4, CDA, CEACAM1, CEACAM5, CEACAM7, CLCA1, CLCA4, CLPS, CP, CTSG, DEFA5, DMBT1, ELANE, EPX, FCGBP, FTL, KRT77, LCN2, LGALS4, LTF, MPO, MYH8, PGLYRP1, PIGR, PLA2G1B, PLA2G2A, PLBD1, PLPP1, PNLIP, PRG3, PRTN3, RETN, RNASE2, RNASE3, S100A12, S100A8, S100A9, SERPINA3, SERPINB1, SERPINC1, STOM, TFF2, TTR, VNN1, XPNPEP2

Column: 40168_2024_1927_MOESM2_ESM.xlsx-Gr3_vs_HHC_week_36-Gene_names
Genes (31): A2M, ANXA11, ANXA3, ANXA5, APCS, APOD, AZU1, CLCA1, CLDN7, CTSG, ELANE, ENO3, EPX, HBB, HSPA8, LTF, MPO, MYH4, ORM1, PGLYRP1, PLBD1, PLSCR1, PRTN3, RETN, RNASE2, RNASE3, S100A12, S100A8, S100A9, SERPINA5, SERPINC1

Column: 40168_2024_1927_MOESM2_ESM.xlsx-week_36_vs_baseline_Gr1-Gene_names
Genes (19): ALDOA, ATP2A1, CPO, DEFA5, DMBT1, GAPDH, ITLN2, KRT1, KRT10, KRT5, MME, MUC2, MYH1, PGK1, PLA2G2A, PYGM, TPI1, TTR, YWHAZ

Column: 40168_2024_1927_MOESM2_ESM.xlsx-week_36_vs_week_8_Gr1-Gene_names
Genes (7): ACTN2, ANXA11, CEACAM6, MYH1, PGK1, PLA2G1B, TPI1

Column: 40168_2024_1927_MOESM2_ESM.xlsx-week_8_vs_baseline_Gr2-Gene_names
Genes (11): ANXA5, CREG1, ENO1, ENO3, FTL, GAPDH, PLA2G1B, PRTN3, RNASE3, TPI1, TREH

Column: 40168_2024_1927_MOESM2_ESM.xlsx-week_36_vs_baseline_Gr2-Gene_names
Genes (14): CEACAM5, CYCS, DMBT1, DSG1, KRT1, LCN2, LTF, MYL1, PIGR, PRSS3, RNASE3, S100A8, VDAC2, VNN1

Column: 40168_2024_1927_MOESM2_ESM.xlsx-week_36_vs_week_8_Gr2-Gene_names
Genes (6): CKB, ENO1, KRT1, KRT5, TNNI2, TTR

Column: 40168_2024_1927_MOESM2_ESM.xlsx-week_8_vs_baseline_Gr3-Gene_names
Genes (11): ACE, ANXA3, BST1, CLCA4, MEP1B, MGAM, MYH6, NCSTN, PIP, PRTN3, SERPINA5

Column: 40168_2024_1927_MOESM2_ESM.xlsx-week_36_vs_baseline_Gr3-Gene_names
Genes (5): BST1, HLA-DRA, KRT33A, NAALADL1, SERPINB3

Column: 40168_2024_1927_MOESM2_ESM.xlsx-week_36_vs_baseline_HHC-Gene_names
Genes (5): APOB, ENO1, HSPA9, PFN1, TREH

Column: 40168_2024_1927_MOESM2_ESM.xlsx-week_36_vs_week_8_HHC-Gene_names
Genes (6): CLPS, ENO1, GP2, MEP1B, PLA2G1B, PLA2G2A

Column: 40168_2024_1927_MOESM2_ESM.xlsx-week_8_vs_baseline_L2L3-Gene_names
Genes (12): CA4, CDA, CEACAM1, CEACAM5, CEACAM7, CLCA4, ENO1, MYH3, MYH6, PGK1, TTN, VDAC2

Column: 40168_2024_1927_MOESM2_ESM.xlsx-L1_vs_L2L3_baseline-Gene_names
Genes (10): ATP5F1A, ATP5F1B, CEACAM1, CLRN3, CP, LYZ, MUC1, OLFM4, PRG3, TSPAN1

Column: 40168_2024_1927_MOESM2_ESM.xlsx-L1_vs_L2L3_week_8-Gene_names
Genes (10): ATP2A2, ATP5F1B, CLRN3, CPA1, CPA2, KLK1, MYH3, MYH6, PGAM1, PGK1

Column: 40168_2024_1927_MOESM2_ESM.xlsx-L1_vs_HHC_baseline-Gene_names
Genes (33): A2M, ALDOA, ALPI, ANXA11, APCS, APOD, BST1, CD9, CELA3B, CTSG, ELANE, GP2, HLA-DRA, HSPA9, MPO, ORM1, PLSCR1, PNLIP, PNLIPRP2, PRG3, PRTN3, RETN, RNASE2, S100A8, S100A9, SERPINA3, SERPINA5, SERPINB1, SERPINC1, TREH, TTR, VNN1, XPNPEP2

Column: 40168_2024_1927_MOESM2_ESM.xlsx-L1_vs_HHC_week_8-Gene_names
Genes (78): A2M, ALPI, AMY2B, ANXA1, ANXA11, ANXA3, ANXA4, APCS, APOB, APOD, ATP2A2, ATP5F1A, ATP5F1B, AZU1, BST1, C3, CA1, CA4, CDA, CEACAM1, CEACAM5, CEACAM6, CEACAM7, CELA2A, CELA3B, CLCA1, CLDN7, CLPS, CPA1, CPA2, CPB1, CTRC, CTSG, DEFA5, DMBT1, ELANE, ENO3, EPX, GDPD3, ITLN1, KRT77, LGALS4, LTF, MPO, MUC5B, MYH3, MYH4, MYH8, PGAM1, PGK1, PGLYRP1, PIGR, PLA2G1B, PLA2G2A, PLBD1, PLPP1, PLSCR1, PNLIP, PRG2, PRG3, PRTN3, RETN, RNASE2, RNASE3, S100A8, S100A9, SERPINA3, SERPINB1, SERPINC1, SMPDL3B, STOM, TFF2, TPM1, TREH, TTR, VDAC2, VNN1, XPNPEP2

Column: 40168_2024_1927_MOESM2_ESM.xlsx-L2L3_vs_HHC_baseline-Gene_names
Genes (35): A2M, ACE, ALDOA, ALPI, ANXA11, ANXA4, APOD, AZU1, BST1, CLCA1, CLPS, CP, CPNE3, CTSG, DEFA5, HLA-DRA, KRT33A, LCN2, LGALS4, LTF, MPO, NPM1, PRSS2, PRTN3, RETN, RNASE2, S100A8, S100A9, SERPINA3, SERPINA5, SERPINB1, SERPINC1, SOD1, TTR, XPNPEP2

Column: 40168_2024_1927_MOESM2_ESM.xlsx-L2L3_vs_HHC_week_8-Gene_names
Genes (72): A2M, AMY2B, ANXA1, ANXA11, ANXA3, ANXA4, ANXA5, APCS, APOB, APOD, ATP1A1, AZU1, BST1, CA4, CDA, CEACAM1, CEACAM5, CEACAM7, CELA3B, CLCA1, CLCA4, CLPS, CLRN3, CP, CPNE3, CTSG, DEFA5, DMBT1, DPP4, ELANE, ENO3, EPX, FCGBP, FTL, HBB, LCN2, LGALS4, LTF, LYZ, MME, MPO, MUC5AC, MYH8, MYO1D, PGLYRP1, PIGR, PLA2G1B, PLA2G2A, PLBD1, PLPP1, PLSCR1, PRG2, PRG3, PRSS2, PRTN3, RETN, RNASE2, RNASE3, S100A12, S100A8, S100A9, SDCBP2, SERPINA1, SERPINA3, SERPINB1, SERPINC1, SERPING1, SLC44A4, STOM, TFF2, TSPAN1, TTR
